Paper: PMC4833653
Source: Rummagene, which extracts columns of genes from supplementary tables. Genes are given as human symbols even where the study used another organism, and not in the table's order.

Column: v1.xml-Table_1-Gene_Name
Genes (61): AFF4, ATF2, ATF7, BCL9, BICRA, BPTF, BRCA1, BRD9, CHD3, CHD4, CHD7, CUL4B, DAXX, DDX59, DMAP1, ELK1, EPC2, FOXC1, HIVEP1, HUWE1, IPMK, KDM3A, KLF12, LGALSL, MAML1, MDC1, MED12, MED13, MED13L, MED14, MED26, MGA, MLLT10, MOCS2, MRGBP, MSANTD2, NAB2, NCOA1, NELFA, NFRKB, OGFR, PABIR1, PML, POLR2M, RIF1, RREB1, SAMD1, SETD1A, SETX, SIRT1, SRRM2, STAT1, TAF10, TICRR, TP53BP1, UNG, XRN2, ZBTB40, ZNF316, ZNF574, ZNF609
